Source: Rummagene, which extracts columns of genes from supplementary tables. Genes are given as human symbols even where the study used another organism, and not in the table's order.

Genes (14): ANTXR2, ATP1A2, ATP7A, COL9A1, GNAS, HIBCH, KIAA0586, MITF, MMUT, POLE, POLG, PORCN, RYR1, UBE3B
Column: v1.xml-Table_2-Gene

Paper: PMC13705538
